Paper: PMC9939681
Source: Rummagene, which extracts columns of genes from supplementary tables. Genes are given as human symbols even where the study used another organism, and not in the table's order.

Column: Table_8.xlsx-Hoja1-LogFC_0_26_FC_1_2_FDR_0_1
Caption: of γδ T cells, 246 DE genes were identified (FC>1.2; FDR<0.1; Figure 3B and **Supplementary Table 8**)  Click here for additional data file
Genes (189): ABLIM3 ABTB2 ACOD1 ACTA1 ACVR2A ADAM8 ADAMTS12 ADGRE1 ANKRD22 AOAH APOE ARPP21 ASRGL1 BAG2 BAG3 BATF2 BCL2L14 BEGAIN BLK BMERB1 BST2 C1QB CACNA1D CASS4 CASTOR1 CCDC181 CCDC194 CCL20 CCR5 CD163L1 CD1E CD274 CDK14 CDNF CLEC4D CMPK2 CRHR1 CRLF2 CRYBG1 CTSG CUX2 CXCL10 DDX60 DEGS2 DES DMXL2 DNTT DPP4 DPPA5 DPY19L1 DTHD1 DTNB EDN1 EEPD1 ENC1 EPSTI1 ETV5 ETV7 F7 F8 FAM89A FBLN2 FCER1A FCGR1A FJX1 FOXS1 FUNDC1 GALM GBP2 GBP6 GCSAML GHSR GM2A GPR157 GPR162 H2AC17 HCAR3 HES4 HLX HMGB3 HSPA1A HTR1B IDO1 IFI6 IFIT5 IFT22 IGSF9 IL15RA IL27 IL9R ISG20 JCAD KALRN KCNA2 KCNIP3 KHDC3L KIF13A KIF1A KPNA2 L1CAM L1TD1 LGALS9B LMO3 LRP8 LY6D MAF MAGI3 MARCKSL1 MATCAP2 MCF2L2 MICA MNDA MTNAP1 MX2 MYB MYH2 MYH7 MYL11 MYL4 NCAPH NEB NHERF2 NMI NOTCH3 NXT2 NYNRIN OR6N2 P2RY14 PAPSS2 PARP15 PDCD1LG2 PDK1 PDZD2 PIK3C2B PIMREG PLCL1 PLEKHG5 PLEKHH1 PLSCR1 PPA1 PSAT1 PTGDR2 RAG1 RCOR2 RFLNB RGS4 RHEX RIN2 RORC RPA3 RRAGD RSAD2 RTP4 SCMH1 SDC4 SEMA4F SERPING1 SFT2D2 SH2D4A SHMT1 SIDT1 SIGLEC1 SLC71A2 SLITRK5 SLPI SOCS1 SOX13 SPAG5 ST14 SYNPO2 SYTL3 TCF7L1 TM4SF20 TMEM52B TMEM87B TNFAIP6 TNFRSF25 TNFSF11 TNIP3 TNS1 TSPAN32 TTF2 TTLL8 UHRF1 USP18 WFDC12 ZBTB46 ZCWPW1 ZNF792

Column: Table_6.xlsx-Hoja1-Unnamed_1
Caption: in the H group when compared to the L group ( Figure 3A and **Supplementary Table 6**)  Click here for additional data file
Genes (13): ADAMTS12 BACE2 CAPG CD4 CDK20 DNTT KCNIP3 KLRD1 NHERF2 NOTCH3 P2RY14 PDZD2 TCF7L1

Column: Table_5.xlsx-SNPs_and_consequences-SYMBOL
Caption: Table 4 . All the associated SNPs, with their predicted consequences, are shown in **Supplementary Table 5**  Click here for additional data file
Genes (13): A2M CD69 CD8A CD8B KDM3A KLRB1 KLRK1 LANCL3 MGAT4A RMND5A STIM2 TMEM131 ZAP70

Column: Table_5.xlsx-SNPs_and_consequences-HGNC_ID
Caption: Table 4 . All the associated SNPs, with their predicted consequences, are shown in **Supplementary Table 5**  Click here for additional data file
Genes (11): A2M CD8A KDM3A KLRB1 KLRK1 LANCL3 MGAT4A RMND5A STIM2 TMEM131 ZAP70
